Paper: PMC10265985 (part 22 of 28)
Gene lists read by software from the paper's tables and supplementary files (Rummagene). Names were converted to human gene symbols, whatever the organism studied; row order is not kept.

Column: pnas.2300052120.sd09.xlsx-OL_I-GeneId
Caption: Dataset S09 (XLSX)  Click here for additional data file
Genes (1492): MCCC1, RASGRP3, ABLIM1, MTFR1, CCND2, CENATAC, ATP11B, ACSL6, RNF13, CCDC88A, GNAO1, BAG3, EIF4G3, GPM6A, BRD10, PCSK2, PTPRD, HSPA4, TMEM108, MSI2, GABRA1, PTPN11, LRRC8B, DPP10, TESK2, SRPK2, NPC1, MDH1, ACTG1, HSPB1, PARN, SCD, MTCL2, PLLP, CBX5, KCNAB1, FAXDC2, TMCC1, PTPDC1, IL1RAPL1, SLC4A8, HMGXB4, SEMA6A, SVIL, SDCCAG8, SLC7A11, BSCL2, BMERB1, RPL9, SLC1A3, UBE4B, AOAH, EPS15, PRP4K, ANK2, NIPAL3, RNF11, SH3PXD2B, SLC11A2, ZNF780B, CCSER2, GARRE1, SNX6, NINJ2, ATP8A1, PDE4D, CNTN1, PRKACB, ZNF33A, LSS, UCHL1, NT5DC1, PPFIA2, PALS1, SPTLC2, SASH1, CECR2, PTPRZ1, MOBP, TSPAN7, ATE1, ARL6IP5, NTRK2, SFXN5, NRXN1, KCNMA1, ST6GALNAC3, SNX9, FHIT, FMNL2, SGK1, CALM2, TYRO3, ATP5MK, RPL17, ZBTB37, SLC44A1, FUS, EXOC1, ZNF621, NKAIN3, TDRD3, LRRTM4, ACYP2, ZBTB16, RERE, ASTN2, CD81, TRIM37, BBX, PPWD1, HLCS, INVS, ARF1, MLLT10, EFHD1, ITPKB, PPP1CB, ECPAS, PHC3, RPLP1, SYNDIG1, RESF1, RYR3, PHKB, IDS, PSAP, ADD1, LRRC63, STOX2, NKAIN1, NVL, DOP1A, NEFL, PDK4, EIF4A2, EVA1C, SLC8A1, RPS14, LIMCH1, CAP2, AFG2A, BMPR1B, TJP1, TNIK, ATP1B1, SAMHD1, CLDN11, LMF1, DOCK1, DPF3, EYA1, ACTN4, MPHOSPH8, SEPTIN8, RO60, PPP3CA, SCAMP1, TBC1D5, RCAN2, PREPL, DMTF1, CARNS1, CHD1L, BIN1, TMTC4, HSPA8, UBB, GPSM2, PTGES3, PHACTR4, HNRNPK, QDPR, PLP1, JAKMIP2, CPQ, NRG3, PRKAR1B, NFIA, HS6ST3, CDH20, ROBO2, APP, SPTBN1, NDUFC2, VWA1, NTRK3, ATP2B2, TRIM2, CEP104, SHC4, PHLPP1, VRK2, PAQR8, TMEM144, TECPR2, BCAS3, ZNF536, FUT8, ZNF608, NXPE3, RPS6KA5, CREB3L2, INO80, CNKSR3, TLE4, ITGA2, SLC35F1, CTTNBP2, PCCB, FKBP5, CTDSPL2, RBM48, TOM1L2, RPS9, NTM, PDE1C, FIGN, MRTFA, TTC39B, SGMS1, CDK18, ARHGAP23, KIAA1217, COL4A5, ANKMY1, GABARAP, NDFIP1, C21orf91, SPATA6, SSBP2, RBPJ, SOX6, FA2H, MPC1, DICER1, SEPTIN4, FAM222A, CHSY3, CDK17, CEP85, HMGB1, TTC17, UGGT2, HACD2, DYNC1I1, APBB2, ECE1, ZKSCAN1, GABRA2, ITM2B, RPL7A, GPATCH8, BNC2, KIAA0930, UBC, CSMD3, AGO2, NICOL1, PBRM1, PPP1R12B, SLCO1A2, ENO4, UNC5C, CD55, AGTPBP1, RGCC, C9orf85, PDE7B, HNRNPC, USP54, LHFPL3, RBL2, RPS28, MITF, NEK1, PLD1, PTMS, ATP11A, TAF15, PREX1, SVEP1, MVB12B, CHST3, ARMC8, YWHAB, FGF1, RALGPS1, SUN2, STRN, ATXN1, RETREG1, TOMM20, HMGCS1, PRXL2A, HECW2, YWHAH, RTKN, SEMA6D, CLDND1, RPL35A, DNAJB1, VMP1, NR2F1, RPRD2, SLC7A14, LUC7L3, GOLM2, ATXN10, SLAIN1, TF, DYM, DOCK3, PDE10A, RPL37, ARPP19, STK39, PRRC2C, TRPC4AP, ZBTB44, GARNL3, RABGAP1L, MICU2, DDX46, SPECC1, SCOC, NCOA6, RGS4, CCNH, CORO2B, PRR5L, TMTC2, BEX1, ANAPC5, RNPC3, FGFR2, CDH19, CRTC3, SCAPER, FAM114A1, PIGL, HSPA5, FNIP1, ZEB1, ARHGEF37, HIBADH, SOX5, AKAP11, BORCS5, RILPL1, KMT2A, REEP5, BRMS1L, LRFN5, NHSL1, SELENOW, DKK3, RPL10, ADAMTSL3, PDE7A, CXCL14, RAB40B, SESN3, PPP2R2A, FBXL7, WWP2, VCAN, PGK1, YWHAE, MBP, SUMO2, COX4I1, RAB11A, POLK, AKAP6, TSPAN15, GLUL, TMA7, HAPLN2, SLC31A2, SKP1, PTBP2, TTYH2, MBOAT2, HNRNPA2B1, LARGE1, LIPA, OSBPL6, EPN2, AOPEP, HTRA1, TCP11L2, SHROOM4, PALM2AKAP2, DNAJA1, NUMA1, ALMS1, CYB5R4, UHRF2, GNAS, USP48, PTK2, NADSYN1, PRTFDC1, MAGEC3, COL5A3, PURA, MSH6, ZNF365, SPNS2, RECK, HSPA4L, ATG4C, AP3B1, CLIP2, CNTRL, DAAM2, RALGDS, LMO4, ATG13, KIAA1958, DENND11, SAMD4B, QTMAN, PRICKLE1, ZCCHC24, PNMA2, MOB4, ATP1A2, ATP6V1B2, GAB2, ELOB, C12orf76, GSN, SARAF, CYP2J2, GAPDH, MKRN3, ATRNL1, CTNNA2, REPS2, RASAL1, ANAPC4, NLGN1, ITPR1, NRDC, PRKAR1A, LRP2, SREBF2, CRADD, COLGALT2, KCNH8, DMXL1, NUCB1, BOK, MYO1E, OTUD7A, PRKX, TAOK3, FBXO32, ATP1B2, SH3TC2, FYN, SPARCL1, SYNJ2, RPL32, ABI2, DNAJC6, RPL15, TPPP, ZNF638, ELF2, NCOR2, KANK1, LRP1B, BCL2L1, CCP110, CAMK2N1, ATL1, THRB, PEBP1, CALM1, APC, DIP2A, PPP1R9A, SEL1L3, HIVEP2, PFN2, POU2F1, KCTD7, PDE8B, ARHGEF7, NKX6-2, SCFD2, WDR7, ITGB8, ARID1A, RPS7, TIMM23B, GNG7, P2RX7, CARMIL1, ZNF532, LSAMP, MED27, MYO1D, FOLH1, AMER2, CNTN2, POLR2F, SCN1A, RICTOR, KCNMB4, TASOR2, ZSWIM6, SNAP25, TRPM3, MTSS1, DST, MRPL48, ASB3, KIAA1328, DPYD, TRAPPC10, PLEKHB1, FMR1, VPS13C, FAU, STIP1, MDN1, MTMR7, RTN1, WSB1, NEK3, ZFAND5, AK5, NECAB1, CRYBG3, LIFR, TTLL11, ZDHHC11B, KDM5A, HERC2, HIP1, MYSM1, CST3, ELF1, CLSTN1, SOX10, JAKMIP3, FRMD4B, ATP10B, MAN2A1, ATP5MJ, POC1B, PPP3R1, IFI16, ARHGEF2, OFD1, NAPB, GRIN2B, PPP2R2B, DDX17, HDAC11, WDPCP, LRBA, BEX2, TMEM132B, FARP2, ARHGAP5, KCNJ6, ZBED5, SCN2A, KLHL4, ELAVL4, KLHL2, MYRF, CHN2, MSH3, COBL, EFNA5, HOMER1, RELCH, PPP2R3A, SLC24A2, NALCN, PRUNE2, RPL8, ATP2A2, BACH2, LANCL1, TLK2, SEPTIN11, KCNB1, JAM3, DCLK2, LPGAT1, NAP1L3, PPP1R16B, CREG2, RCOR3, AKAP12, TMSB4X, GLTP, DIPK1A, PTPRG, FAM13B, RPL18, CFL1, NPAS3, SPAG9, ZFYVE16, CPB1, VAMP2, CDK19, PBX1, CEP97, NSRP1, RPL37A, ARHGAP21, USP32, ENOX2, CACNA2D1, AEBP1, ST13, UBE2R2, TRPC1, OLFM2, MEGF9, ADAM10, MAG, ZRANB2, ACSL1, MED12L, RPL38, NRGN, SLC4A4, FANCL, GABRB1, HNRNPU, PRR18, DAPK1, CLIP4, U2SURP, FAM133B, IKZF2, IQGAP1, CEP128, CACNB2, TNRC6C, HIPK2, PLCB1, ST18, RSRC2, PDP1, DPYSL5, LONRF2, CACYBP, RORB, MTCH1, LMO3, ALDH3A2, CHD7, SLC38A2, ELAPOR2, FAM107B, CDK14, UGT8, KCNQ3, RPL24, MARK3, NCKAP5, GPR37, CPNE2, FXYD6, TUBB2A, CERCAM, YPEL2, ABCA8, AHI1, TP53TG5, NCOA7, MDGA2, SPOCK1, ILRUN, ZEB2, PNPT1, SCD5, AMBRA1, CNTNAP4, MOSPD2, AUH, ARGLU1, DNM3, SMURF1, NAPEPLD, AMPD3, MORF4L2, OLFM1, CDK5RAP2, FMN2, ARFGEF3, ANKRD28, AKT3, SYT9, GPC5, SCG2, MAP4K5, ANK3, SATB1, KIF1B, UVRAG, SEMA4D, STRN3, EML2, ABCG1, FRYL, KIF19, ERMN, RPL14, SETD2, HNRNPDL, NDUFA13, NDE1, CYRIA, SECISBP2L, PITPNC1, COX6A1, FRMD5, STXBP6, ACER3, TMEM63A, PAXBP1, NAALADL2, ATP6V1A, FOXN2, DYNLL1, DOCK9, SH3BP4, PTGDS, NCOR1, ADAM19, PARK7, CLU, SORT1, KIDINS220, IGSF11, LDB3, STMN2, LUC7L, POGZ, CCNY, PPIA, ATP6V0C, SRRM1, HYCC1, PLEKHG3, RPS10, RPL21, DIDO1, ATP5MC3, ANKRD36, REV1, GPBP1, NFIX, TAOK1, BTBD7, ANKRD12, HERC4, TCP1, GREM1, UPF3A, ZC3H11A, RPL11, MAGI1, RBAK-RBAKDN, PCDH7, ZMYND8, HSPE1, BEX3, TARS3, PARD3, KTN1, LPAR1, SPOCK3, CEP350, NEO1, KLF7, RRBP1, EPHA6, GNAI1, PLPPR1, BTBD3, CORO1C, GATAD2B, SLF2, C1GALT1, DENND4A, PPP1R3E, TRAPPC9, GDI1, CDIN1, HDAC8, KIZ, TACC1, PIP4K2A, DAAM1, SH3D19, OAZ1, OSBPL9, ADGRV1, RPS27, MEGF10, HIP1R, MON2, SMARCC1, WDR70, TMCC2, SUMF1, HS3ST5, QKI, PRIMA1, ZNF708, EZH1, RABGAP1, CNDP1, RASSF2, NDUFS5, PHYHIPL, GPHN, GATAD1, SEZ6L, NGRN, ANKIB1, ANKRD36B, AMD1, ERBIN, GALNT17, STMN1, ZDHHC20, BBS9, FAM222B, EMSY, PSEN1, ELMOD1, TMEM117, WASF2, SLC2A13, SNX19, VDAC1, NCAM1, PIK3C2B, ABHD6, RHOBTB1, DTNA, ATP5MG, ELAVL3, RPS29, MOB3B, NHLRC3, MGST3, AGAP1, JAK1, PWWP2A, SNX30, DNMT3A, GPR75-ASB3, SH3GL2, TMCC3, L3MBTL4, NKTR, ZBTB20, ZFR, VPS35L, RSF1, SH3GL3, GRB10, MIF, PTPRK, ZFAND3, GOLGB1, GRID1, KLHL3, MAP7, RBM25, BCL2, SYNE1, MGAT4C, KATNIP, NEMF, USP47, PHIP, PUM1, LRRC1, ADGRL2, DIP2B, FNBP1, FNBP4, DDAH1, STXBP3, VSNL1, DDX6, KLHDC1, EFEMP1, ZZZ3, ITCH, DNAAF9, CDK13, GAREM1, CLTC, UBE2D3, NDRG1, KCNT2, TTLL7, RPL3, RBBP6, MRPS5, PPFIBP2, PACS2, EMC10, MLH3, CPE, RPL36A, PEG3, IWS1, TMEFF2, NAV1, ZNF280D, MGA, TUBA1A, PPP4R2, CPEB4, PRKG1, INSYN2B, ERBB3, ARAP2, INSR, DSCAML1, SKIC3, PPM1B, RANBP3L, CELF2, GLS, WNK1, HYCC2, AQP4, MICAL3, FGF12, NSD3, HSPA1B, RBMS3, CEP192, TENM2, DNAJB6, MFSD6, CAMK1D, PLAAT3, SEPTIN7, CSNK1A1, OSBP2, RUFY2, RAMP1, RIF1, DNM2, MYO9B, GABBR2, ADARB2, THY1, PKM, DGKB, ITPRID2, MMP16, PGM2L1, PCSK6, RPL34, SIK3, DDHD1, MYO6, LGR5, KANTR, MRTFB, CPEB1, RPL28, ADAMTS18, SLC1A2, ZC3H6, RNF144A, GRM3, CDK12, PICALM, CSGALNACT1, TMEM87A, CERT1, MTERF1, FAM228B, TET2, FOXJ3, SGCD, MAST4, RPS13, FAF1, SLC25A13, CCNI, CCDC146, KAT2B, TNR, NASP, TULP4, NLGN4X, RBM33, KIF6, DOCK10, SHTN1, ACSS2, YLPM1, CD46, ZHX3, NAP1L4, ATCAY, ENOX1, ZDHHC11, SOX8, CYFIP2, STX8, WDFY2, CYTH1, PDZRN3, COXFA4, TBC1D12, RAD51B, KNOP1, GAB1, SYNGR1, AKAP9, SLC22A23, CNP, ARHGAP17, MEF2C, ZC3H13, TYW1B, PPARGC1A, UBE2N, MEIS1, NSMCE2, CNOT10, CREB5, UQCRH, APOE, FNIP2, TOMM7, COX5B, ANKRD18A, NCKAP1, GRIA2, GALNT6, CPPED1, TPT1, MAP4K4, NRCAM, CUEDC1, MORF4L1, RSRC1, DNAJA4, SETD5, SLC22A15, CHL1, RTN3, GLDN, HERC1, BOD1L1, GREB1L, SLC5A3, WIPF1, KLF12, PADI2, MARCHF1, ADSS2, ZNF565, RYBP, GRIK2, RNF213, ROCK2, SNRPN, STEAP2, ATXN7L3B, PPCDC, DAPK2, C10orf90, AUTS2, RAPGEF5, RPL41, MATN2, KIF13B, CLMN, PRKCB, AFMID, EMC2, PCM1, EEF1A1, SORCS1, MGAT5, CCDC112, MPPED2, FAM3C, SERINC1, GPR137C, METTL16, LRRC4C, DSTN, ATM, CYP27A1, DIP2C, SLC5A11, STARD9, ANXA4, WDR20, HSP90AA1, GJA1, ROBO1, CDK6, ENDOD1, YWHAZ, GTF2IRD2B, CKB, IQCJ-SCHIP1, BEST1, CHKA, SLCO3A1, ZNF609, FAR1, HSPH1, ASPA, RFC1, WDFY3, ATP5ME, ZNF292, RAP1GDS1, HIBCH, CBFA2T2, KAT6A, SOD1, CDC42SE2, CDH18, EIF1, BASP1, CNNM2, NCEH1, ADGRL3, MYO18A, PIEZO2, CPOX, TNRC6B, ENO2, ZNF652, ANO4, PCSK1N, ACSL3, SRRM2, OCIAD1, NDRG4, SLC35D2, SLC9A9, ATP2B1, SEC14L5, SCG5, MPP2, EIF1B, RFX7, PSME4, MAPT, ZNF451, SRSF11, MFAP3L, TMC7, DNER, ATP1A3, NFAT5, ABHD17B, OPALIN, NUDT4, DLC1, PXK, PPA2, SERPINE2, EEPD1, RNF220, RTTN, THOC1, ANKS1B, SPTAN1, NCAM2, GPRC5B, BEX4, CCDC82, MAP1B, MTPN, FCHSD2, ERMP1, WWOX, PIBF1, PAK3, COMMD10, KCTD3, ALCAM, PKD2, DMD, HINT1, ANKRD13A, NEBL, ACACA, RAB6B, BAZ2B, TMSB10, RORA, SLC38A1, ZNF483, RUNX1T1, SEMA3B, TPI1, KIAA1755, RASSF4, ZNF516, FZD3, BIRC6, ATP9B, CFDP1, TCF12, CANX, BTAF1, EEIG1, APLP2, GPC6, TFEB, GABRG2, NSG2, NFASC, DIS3L2, SPP1, PHF3, USP40, ZSCAN30, NPTN, SYT16, BBS2, ABI1, R3HDM1, PNN, NKAIN2, MLF2, URI1, SLC22A17, SLC38A9, CLIC4, PEX5L, WDR59, MARCHF6, IFT88, AGO4, CHN1, NETO1, KLHL32, LRP6, FBXL5, ENPP2, ZFP14, ARB2A, FAM171A1, ASH1L, RAB14, GIGYF2, ADIPOR2, ARHGAP1, KIRREL3, MARCKS, RAP1A, PSMA7, LITAF, ENC1, MTUS1, GAP43, CSGALNACT2, EIF1AX, PAN3, KLF13, PCDH9, INPP5F, CCDC66, NCOA1, ZNF704, ZMYM5, CCDC122, CCAR1, WDR44, PHLDB1, CPM, SFSWAP, PRKAG2, GABARAPL2, RHOU, DPH6, VWA8, TSGA10, ZNF138, ANLN, H2AC6, CDH12, ZNF644, DYNC1I2, COX7C, PLEKHH1, ATP5PF, MAP2, FARP1, LMTK1, CRYAB, HSP90AB1, DUSP10, RAB30, SLC39A11, NAV3, BMPER, HSD17B4, RFTN2, NCALD, KCNMB2, PDE4B, ADCY2, TSPYL1, NELL2, HBS1L, GABBR1, MT3, COPA, SLC12A2, ZNF146, GNAL, CLASP2, RDX, TSPYL4, KLC1, TPTEP2-CSNK1E, DOCK5, CALM3, SESTD1, FTCDNL1, MTMR2, SLC4A10, NOL4, PLPP3, EXOC6B, DNM1, ARHGAP22, TSC22D1, NAP1L1, ATP5F1B, SON, NEGR1, ACTB, ENOSF1, PPM1H, SRBD1, SORBS1, SYT1, ITFG1, GLRB, TRPM6, FDFT1, DEPTOR, ABCA2, CDC42BPA, PDE1A, GPX4, UBR3, DYSF, SIK2, CAMK2B, TNS1, HHIP, TLE5, SRCIN1, GABRB2, FCHO1, PHC2, RNF130, PCCA, RPAP2, MAL, TASOR, SNX3, AFDN, GOLGA4, RNASEK, FLRT2, KDM6A, PDE8A, POLA1, SNX29, GLIS3, H3-3B, HSPD1, PPP1R21, CDC42BPB, ZDHHC9, SCG3, ANKRD36C, ELMO1, TUBA1B, ARFIP1, OTUD7B, RASGRF2, B3GAT1, SAMD12, RSRP1, CEP170, ZNF253, FXR1, ZNF528, CTNNA3, CCK, ATP5F1E, NAIP, DSCAM, DLG1, COX6C, CERS4, RGL1, PLCL1, TMEM64, HPSE2, NCBP3, SLTM, MOG, LAMP2, TRA2A, SRP14, MYO5A, MTMR10, ATP6V0E2, KCNJ2, DLG2, TMEM178B, EPHA4, LHFPL6, SNCA, KIF13A, ARL6IP1, RPS27A, SERINC5, PRKCQ, PRKN, GAS7, STXBP1, MAGI2, NDUFAF6, PHACTR3, FAM171B, YWHAG, CAMK2A, GPM6B, SLC25A48, PRNP, CD22, SLC6A8, TUT4, TMEM98, LDHB, DIPK2A, CERS6, PLPP1, TAFA5, BPTF, SHPRH, KCNQ5, FAM124A, KCND2, TMEM165, NLK, ORC3, NSD1, APLP1, AGPAT4, EDIL3, PCGF5, FAM13C, SSH2, ATP6V0A1, MPRIP, CALY, DMAC2L, S100PBP, FAIM2, ERCC6L2

Column: pnas.2300052120.sd09.xlsx-Microglia-GeneId
Caption: Dataset S09 (XLSX)  Click here for additional data file
Genes (1283): HMOX1, CCT8, TRAPPC10, PRKAG2, RANBP3, TMX2, AFF4, MICU3, MARCHF6, SYNDIG1, PARP14, PLA2G4A, SH3PXD2B, LRRK1, GCNA, ENTPD1, RSU1, GPHRB, FARS2, TRAPPC12, GMDS, CALM3, ADAM32, ADCY7, ACER3, NOL4L, TANGO6, EDEM1, AP3B1, NAA50, SCARB1, SLC39A12, SIRPA, ATR, SAMD9L, CD226, RGS1, RRP1B, PTPRE, ANKS1A, RGL1, ALOX5, ABHD12, ETFA, SH3TC1, SEPTIN7, ANKFY1, MECP2, SCAPER, PACSIN2, IER3, PALD1, CC2D2B, UBE2F, TMCC1, LIMK2, FTL, NKIRAS2, LY96, TET2, MCCC1, WDFY4, DYNLL1, E2F3, PAPOLA, MS4A14, CRYBG3, RAB21, MX2, KDM3A, CSNK1G2, EGLN1, RASSF4, IKBKE, RPAP2, TYW3, SLC7A5, DSCAM, GPN1, ROCK1, ACTB, WASF2, CCT3, TLR6, DNTTIP2, HS3ST4, GLDN, PHC2, MYCBP2, TACC3, GKAP1, PRKRIP1, ALPK3, SIRPB2, NUDT9, DST, FAM110B, KDM4B, ANKAR, CBFB, TAF1D, PKNOX1, DENND5A, SLC49A4, EPN2, RPS28, BLTP1, BMAL1, ST6GALNAC3, DOCK11, UBR3, CHLSN, TARS1, TCEAL9, TBXAS1, KLHL24, MIB1, CLYBL, ZNF160, NKRF, COPA, SLC25A37, SCLT1, MAN1C1, SRGAP2C, RPL9, RAB3IP, PMVK, DARS1, DGKE, PEAK1, ZNF75D, CEBPZ, PTPRM, CARS1, ZC3HAV1, STAT1, KDM2A, VOPP1, POLG2, RPL35A, BACH1, SP140, RNF144B, IVNS1ABP, EPSTI1, CMYA5, STAT3, AMPD3, TOP1, B3GNT5, VPS13B, GNAS, SIRT6, SP110, FCGR2A, PKD2, H2AC6, SRGAP3, SARAF, RPS6KA2, WRN, UBE2I, SFMBT1, ITPR1, UBE2H, KIF2A, ANKRD36, RPS14, EI24, PCBP2, HK2, ATP11A, JUN, CHST11, MKNK1, RPL41, KCNK13, YWHAH, CHSY3, RCSD1, MYO9A, RUBCNL, CD300A, PCBP1, DDX60, NDUFB2, ICAM1, DMXL2, LRIF1, MAP3K8, OSBPL3, DAP, PRAM1, MX1, TRAF2, TAGAP, RERE, RANBP9, PROX1, VWA8, PPP1R15A, CCDC50, MAP3K20, DNAJB1, SEC23IP, RSRC2, ATP5F1B, INPP4A, P4HA1, EML4, RPS13, MAML3, TFEC, RPLP1, OAZ1, BCL6, C1RL, CDKL3, EIF4E, ST13, CD163, MOB4, BIN2, ARID1A, HSPA1L, LPP, SRRM2, TMEM65, IER5, HIKESHI, CHKA, GPI, C9orf72, TXNIP, PSMA1, ARHGAP22, CLK1, FNBP4, PPP1R10, HDAC9, NFAT5, KANSL1, ELP3, HLCS, APP, EIF1, BNIP3L, STOM, SKIL, SCIN, MORC3, ANKRD22, MARCHF2, ITPRID2, CIITA, MTR, RSRC1, DENND3, SUGT1, COXFA4, WDFY2, IDH1, SERPINH1, CD4, IKZF1, ZFYVE9, CACYBP, LAT2, ACVR2A, PGCKA1, ILF3, ZBTB16, RSL24D1, SNCA, MSL1, HSBP1, FGD4, MACF1, SLC2A5, OOEP, CYSLTR1, IFNAR2, GOLGA4, LHFPL2, OXR1, HBP1, LSMEM1, HSP90AA1, TMEM156, TRERF1, POLB, ABL1, PPP1CC, HSD17B12, TSC22D2, SRP14, CEMIP2, SMAD3, DSE, UGGT2, PSTPIP2, GPR160, FKBP15, SOD2, SLCO2B1, ZFAND2A, RPL27, ZDHHC14, TLR4, CAMK2D, XPO1, PLEC, PID1, GALNT10, MCU, GPBP1, OPA1, MYO1F, CSF2RA, ZNF706, KLHL6, VRK2, IFRD1, RBM39, MYO6, IQGAP1, ARHGEF6, RNF130, NASP, CFAP161, TYW1, LRRK2, TSHZ1, DUSP16, ERCC8, ARHGAP35, KCTD12, NOL7, PRNP, CPE, KHDRBS1, DTX3L, HIPK1, RB1, GRB2, DGKD, GPC5, SCAF4, NSD1, SCARB2, ZRANB1, ATP8B4, ELL2, EXT1, CNOT6L, SLC4A7, MLXIPL, TUBA1B, RNMT, TM2D3, AGK, SAMHD1, MCM9, UBE2D2, STRBP, SPP1, KANTR, GATM, MRPL18, ATP9B, FAM193A, SLC39A11, CTSB, COMMD10, SRGAP1, IRAK2, TRIO, STK38L, SP100, DCAF7, CASP5, CCDC81, TRIM26, TMEM163, CRK, SBF2, GLS, PNN, UBE2E2, ARHGEF12, TAF7, TLR5, CNOT2, PREX1, ABR, TMSB4X, MVB12B, PDE4B, ITGA9, PTGDS, MARCHF1, CRYAB, INPP5D, HOMER3, PTPN1, TNFSF10, RNASET2, KLHL28, PDE4DIP, RIN2, MLXIP, ITGB3BP, ARHGAP5, XPO6, GUCY1A1, AP1B1, ZNF33A, FAR2, CAST, PRP4K, ARID5B, RUNX1, ITGA5, RPS29, EIF2B3, FCGBP, RAB27A, EFCAB13, SPINDOC, PSME4, HSPA1A, GIPC2, UBQLN1, CEBPG, USP25, HDX, MMS22L, RPL18, EXOC2, RAB28, USP4, RUVBL2, MTMR2, CACNA1A, YY1, C3, TACC1, TTC17, ZKSCAN1, ARHGAP26, DPH6, FAM20A, OFD1, ST6GAL1, CLIP2, FEM1C, AOAH, CHCHD7, SERGEF, DYM, TOGARAM1, TBC1D16, B4GALT5, SEM1, CHD9, LCORL, STIP1, SAMSN1, HNRNPDL, ATP6V0C, SEPTIN6, HCK, L3MBTL1, SHTN1, RAP1GAP2, HAUS2, PTPN18, KLHL5, FAM168A, NRIP1, PPP6R3, NUMB, SLC3A2, NAA16, ATG5, SPIDR, RESF1, EEPD1, NGRN, PTMA, PPA1, CHORDC1, TRIM22, SFPQ, PRKD2, USP10, RIN3, FYB1, FMR1, FBXL14, SSH1, RAPGEF6, TMBIM6, SUMF1, EIF3F, ATXN1, ATP1B3, LYN, SUSD6, ABHD3, POU2F2, TFCP2, PIP4K2A, TENT5A, MT3, AOPEP, CCT5, TRA2B, MSN, NUCLEOLIN, IBTK, ATAD2B, CTSH, SPATA13, ERICH1, MAST3, CFAP97, DNAJC7, KATNAL2, UNC93B1, CCDC59, CWC22, PARP9, NLRC5, IFI44, SAMTOR, FBXW8, PLCB2, PRRG4, OTULIN, ADGRG6, TUBGCP3, NEDD9, MEF2C, BCO2, HAMP, CCND3, DDX3Y, TNFSF14, ERC2, OLR1, PTPN14, MAPK14, XAF1, CST3, MTHFS, ATP5MG, BMI1, FUT8, UACA, HMGB1, YTHDC1, HSPD1, SRGAP2B, IRAK3, YEATS2, SLC38A2, TAB2, IL6ST, TTC7A, SPTLC2, DCAF5, ULK4, VSIG4, NUCB1, ANK2, DCAF6, MTOR, XYLT1, TECR, ARL8B, OGFRL1, MAT2A, DIS3L2, ZBTB21, L3MBTL4, LCP2, LDLRAD4, ALMS1, YWHAG, TMPRSS9, RAB4B, SEC14L1, MLLT10, ETV6, HP1BP3, P2RX7, LRRC23, AKAP10, ELAVL4, DTNBP1, CCDC7, DIPK1A, RIPK2, TLR2, GPD2, DPY19L3, VASP, ADGRG1, HEATR5B, MDN1, ZNF780B, KNOP1, NABP1, SHPRH, ZEB2, FTH1, DDX3X, DNAJA4, SLIT2, ZNF618, ARF1, GABARAP, SH3BGRL, FRMD4A, GPHRA, VPS13C, PLEKHA5, KIF26B, OLFM2, MAML2, PPIP5K2, PIM1, HPRT1, SLBP, HERC1, PHF11, JUND, ACSL1, SETX, PNPLA8, FERMT3, PPARGC1B, CCNH, HSPA9, MICOS10, CPM, CCK, UBR2, SNX3, CCM2, DEDD2, RPS24, C1orf56, UBB, MAFG, CARMIL1, SDK1, DENND1A, PPP3R1, CPVL, DISP1, HSPB1, METTL21A, CD81, MPRIP, MBNL2, LY86, JAZF1, TLR10, CDC42SE1, MBOAT7, PEA15, LMO2, FOXN3, TMEM176B, GSTM2, PRKACB, GNG7, AP4B1, VAPA, CSGALNACT1, ZNF106, TNS3, CCT6A, PDS5B, FGD2, FNIP1, ZNF292, TRAF3, IMMP2L, PARN, SNAP23, ARID3A, CCDC117, SH3RF3, STAU2, FARP2, YPEL3, C3orf70, ATP2C1, RYBP, CARD8, MILR1, CCNG2, MMRN1, KLF3, ARHGAP20, HSPA8, ATP11C, PARVG, GAB2, CYTH1, SLC66A2, HAUS3, NSRP1, SIGLEC10, GAS7, ZMYND8, YARS1, RABGAP1L, NCKAP1L, TANK, SCMH1, KIRREL3, CPED1, TENT4B, PWWP3A, TMEM243, CNTRL, PIGL, MORF4L2, MTUS1, ABCC4, EVL, DDX60L, CHN2, RPL30, HS3ST1, HECA, ATP2B4, KCNQ1, KLHL25, ATP5F1E, HK1, PRPF40A, TRA2A, PHLPP1, ASCC3, IL21R, ZNF83, ZBTB1, AHSA1, IFI16, PM20D2, CSF1R, CMKLR1, RASSF8, CCNY, PNRC1, F13A1, ANKRD36C, INTS10, ARHGAP12, NIPBL, ATP6V0B, UBASH3B, SLC25A53, CCT2, TYROBP, ATP6V0A1, SLC1A3, ETS2, NEDD4L, NKTR, MAMDC2, TBC1D1, KLHL2, PHYKPL, KDM1B, FTCDNL1, FAU, BABAM2, EMID1, BID, SOCS6, SIPA1L2, CCT4, PPP1R18, RHBDF2, PIK3R5, PRDM11, KMT2E, USPL1, PRKN, PPP3CA, HNRNPU, INTS6, TIMM23B, PACS1, MBD4, DNAJA1, SON, MXD4, IKZF2, NIN, PCNX2, SLC25A13, PIK3R2, ARHGAP25, EPB41L3, TNPO1, ELOVL5, G3BP1, RNF13, HDGF, GAREM1, ADGRE2, SLC2A3, NIBAN1, TMEM178B, ATP13A3, NAIP, HSPA6, RREB1, PRDM1, EXOC4, TMEM131L, PPP2CB, SLC20A2, TNFRSF1B, AHNAK, URI1, HEBP2, ZNF24, MFSD1, HAVCR2, GOLGA8A, ACACA, PLAC8, CPLANE1, DOCK3, QKI, KTN1, ARL17B, FAM228B, IGF2R, ABI3, AKNA, PRKD3, PUM3, RPS15, NUFIP2, ENSA, PIK3C2A, PICALM, SLC5A3, TRPM2, SQSTM1, BMP2K, ENOX2, ASB3, STK40, CCDC194, C17orf67, IL17RA, UBE2B, CTSZ, SMAP2, PPP2CA, AFF3, RPS19, TENT2, DNAJB6, CCDC66, STRN3, ARMH4, HEATR3, UQCR11, CHD6, NEK11, RHOQ, GAS6, VGLL4, PLCL2, HSPA4L, IRAG2, LRPPRC, CHD1L, RASGEF1C, RYR1, ADAM28, STX8, BRWD3, TMC4, SIN3A, MPZL1, HIBCH, ANKRD44, PPID, AHCTF1, FLVCR2, DOP1B, COA1, MOB3B, HNRNPA2B1, SPEN, KATNBL1, ATP6V1B2, FGGY, PAK1, PRR14L, AEBP2, SIRAL2, ANAPC16, VSIR, DENND6A, CSF3R, BDP1, JAK2, GSN, COX6A1, B2M, PMS1, N4BP2L2, RALY, CGAS, GFM2, PADI2, DPYD, MACROH2A1, RNF185, SRGAP2, TPTEP2-CSNK1E, CECR2, ALPK1, NLGN4Y, SND1, HSPA1B, UIMC1, MPHOSPH9, FEZ2, PPP4R3A, PLOD1, TAOK3, CASP1, RPTOR, SOD1, DENND11, BAG3, SELENOW, EIF4G3, NEK10, SOS1, RPL21, PRMT2, RPL36, TCP1, LRMDA, AK2, SUMO2, UBA52, TGFBR1, CKB, RHOH, APMAP, TBC1D9B, SMG6, PHF8, WAC, KANSL1L, ZFAT, ATP6V1C1, DOCK2, SLC11A1, IGSF21, NOP56, CALCOCO2, PPM1L, ZNF346, EIF2AK2, CTSC, PIK3CB, EXOC6, HSPA4, FMNL3, SLF2, HIVEP3, SPOPL, MBD2, MORC4, CEBPD, TSEN15, RAB5C, TLR1, PBRM1, IL10RA, ANKDD1B, CLEC19A, ZNF217, RELCH, SCFD2, NLRP1, ETS1, PTGES3, SKI, RPS6KA1, MRTFA, RBMS1, SORBS1, PLVAP, MERTK, RHEB, HDAC4, SETD5, IRF2, ZNF280D, SLC16A3, TFRC, CERS6, SEC63, EHBP1, MLKL, TRAPPC9, RNF149, TASOR2, IARS1, PNPLA6, DAAM1, BHLHE41, HERC2, MAP4, TBC1D8, CERT1, NUDC, CERK, RPL13, SETDB2, KIAA0319L, SLC12A8, CWF19L2, HSP90AB1, ETNK1, TMEM230, KHDRBS3, NPIPB5, HRH2, SP140L, FXR1, ARB2A, HERC4, USP24, CUL1, AGTPBP1, AVL9, RPS9, ZNG1A, EHBP1L1, XXYLT1, SLC25A19, ITPK1, TGOLN2, MSR1, CD63, TSPYL2, WDFY3, AIDA, HIF1A, UBAC2, ADGRB3, TMEM176A, LARGE1, FBXL4, ACSL4, PIK3AP1, SLC25A12, SUCLG2, DUSP1, EIF3H, FOS, HCLS1, IPCEF1, PPARG, OCIAD1, ANKMY1, FKBP5, MGAT4A, USP53, SERPINB9, HMGXB4, BCAP29, SPATS2L, TMEM51, RBPJ, TMEM87B, AMACR, CELF2, HLA-DRB5, CD163L1, WNT5B, UBE2D3, GPR65, WIPF3, TPST2, SET, ASXL2, ERCC6L2, TLN2, CEP192, FAM114A1, KCNQ3, ZNF609, RAD51B, R3HDM2, TPT1, ACP3, TBCD, NR2C2, APOE, PIK3CD, SIGLEC1, WDR26, LCP1, CHSY1, SACM1L, MNAT1, RPL34, GIT2, CYFIP1, MRC1, MKNK2, HSPE1, NCKAP5, CA8, CEACAM21, TASOR, SPATA6, ANKH, ILRUN, KIAA1328, SDCBP, TBL1XR1, SSBP2, RANGAP1, KCNIP1, TYMP, PAG1, MAP2K1, FKBP4, AGO4, WWOX, EEFSEC, PSAP, SLC9A9, KBTBD12, CCNI, LRP1B, NOTCH1, RPL10, TARBP1, UTP23, FAM149A, GAB3, KDM5A, SIL1, SSH2, UBC, BAZ2A, PTPN2, HSPH1, ARHGAP4, CCL3, PLSCR1, DEK, EPS15, TRIM38, TPK1, DHTKD1, SAMD4A, NFIC, IL18, AUH, FAM107B, BANP, MEIS1, FOXP2, ENGASE, DHDH, CD83, DYRK1A, IRF2BP2, RABGEF1, NADSYN1, APBB1IP, MLH3, SLA, AKAP9, TRAF6, TGFA, FMN1, PNLDC1, SIPA1L1, ARMCX5-GPRASP2, FARSB, EEF1G, TSPAN14, MLH1, NUAK1, NEMF, DLG1, CTTNBP2, SIGLEC9, RNF213, FBXL5, LIMA1, GDAP1, MGST3, FCHSD2, ANOS1, POLR2J3, ATF6, MYLK3, PCBD2, PLEKHA2, CD93, NLN, NAA25, BIN1, ARHGAP27, FHIT, DOP1A, LRRC4C, PARP4, SERF2, GNA15, NOP58, MRPS6, ITFG1, PKDCC, SLC8A1, CCSER2, PRKCE, TENM4, SYT17, TMIGD3, EIF5, H3-3B, INTS6L, LONRF3, DNAJB4, NT5C2, IFI44L, HLA-B, SHOC1, SUFU, MAP2, PPP2R5C, PDK1, GGNBP2, ERCC6, ATXN10, PFKFB3, LRRFIP1, CKAP5, TICAM2, SESN3, DBNL, PARP8, SLC11A2, LPAR6, STK3, PFN1, NFKB1, AUTS2, SLC1A2, IL4R, RPL39, MYOF, WIPF1, ENO1, LRIG1, TBC1D14

Column: pnas.2300052120.sd09.xlsx-Inh-SST-GeneId
Caption: Dataset S09 (XLSX)  Click here for additional data file
Genes (305): HMGCLL1, KAT6A, OPCML, HSPE1, NMD3, DNAJB6, RESF1, THY1, ANKRD26, PLCB4, RPL37A, PLPPR1, TAFA2, TLE5, NRIP1, FXYD6, APBB2, ZDHHC11B, HERC3, UBE4B, ANK2, PPP3R1, SOX5, PPP4R4, POLR2J3, PTGES3, MRTFA, APP, ZIM2, FAAH2, BMERB1, MYRIP, FRY, VGF, BLTP1, TNRC6B, HTR1E, BID, DNAJB1, DYNC2H1, SST, KIAA1328, DIPK2A, KSR2, BEX3, UBE2F, CDH2, RAI1, SLC16A7, TSPAN7, EHBP1, KIF26B, CACNA1B, CRPPA, HSP90AB1, HSPA8, MYRFL, ACSL3, PDE10A, CTNND1, ARF1, SNTG1, HSP90AA1, MCTP1, GPR75-ASB3, TASOR, APOE, HSPA1B, CPE, RPS15, PTCHD4, SEPTIN7, DNAJA4, CDK6, TLCD4, HSPA6, LRRC37A3, ZEB2, MOB4, SCMH1, MIB1, MYO6, TMEFF1, MEF2C, WWOX, AMOTL1, KIAA1217, YWHAG, TRPS1, FRMPD4, SGCD, ZNF292, FRAS1, PIP5K1B, HNRNPA2B1, ZNF780B, GPC5, RGS17, XKR4, PDE8B, CACYBP, ANKRD36, LINC02210-CRHR1, ESRRG, CCDC30, PALM2AKAP2, PWWP3A, CCDC88A, MRPS28, CRB1, ZFP90, PNPLA7, RBMS3, VPS13D, HDAC4, ST6GALNAC6, PRNP, SEZ6L2, L3MBTL4, SLIT2, CAMK2N2, PTGDS, SMYD3, PCM1, SFMBT1, SPAG16, TRHDE, FKBP4, NEXMIF, RBFOX3, PCSK5, INSYN2B, FAR2, SNX3, SLC1A3, DNAJA1, RAPGEF6, DPH6, ARHGAP10, MACROD2, GARNL3, SCAPER, AIG1, VSTM2A, SLC1A2, RPL41, DIPK1A, RYBP, STARD9, STXBP5L, PRKG1, CDK14, ATP6V0C, SHPRH, ST13, FOS, ABCB1, PITPNC1, DSEL, PTPRN2, NKTR, HSPA1A, CRY1, HUNK, PLCG2, SLC49A4, DYNC2I1, SLC5A3, ITPRID2, HSPH1, TPST2, ITGAV, CHORDC1, SIMC1, BPTF, LRP8, RAB3IP, SELENOW, SLC7A5, RELCH, GRM5, ST7, CAB39, ANKRD30BL, HSPA4L, MARCKS, KIDINS220, RPS6KA2, POLR1C, CEP112, YPEL1, COG6, LUC7L2, ATP5F1B, AGBL4, SESN3, MTCH1, FMR1, ABHD3, PRICKLE2, IGSF9B, XYLT1, NGRN, HS3ST5, NALCN, JAKMIP2, ZNF638, PACRG, TRAPPC9, UBB, SRGAP1, ATP1B3, LINC02798, TMEFF2, TASOR2, HUS1, FXR1, DOK5, SEPTIN11, DOP1A, FGF14, TAC1, AOPEP, RFC3, TMEM221, SVIL, SKIC3, BCL2, CORT, ATP1A3, UBE2D3, SPRED2, STXBP5, ETV5, KCNAB1, MRPS6, EPHB6, RBAK-RBAKDN, ATP2C1, CALM2, HTR2C, RCAN1, SEPTIN6, IDS, ENOX2, HIBCH, OLFM2, TIMM23B, NFIB, ARHGAP28, MAN2A1, DLGAP1, PKNOX2, RNF130, NBEA, CALB1, GLCCI1, PCDH15, ACTB, SRP19, ANKRD55, MORF4L2, MIF, RAB3B, SUMF1, MEIKIN, SYT1, FLT3, ADCY8, KIAA0408, SLC36A4, HSPB1, STAU2, JAKMIP1, PARD3, MED12L, ANKRD18B, DOCK10, DNHD1, SSBP2, MRTFB, HSPD1, CD81, UBE2W, RNF175, UBE2E3, NLGN4Y, SH3RF3, TAFA5, FBXL7, NBL1, FRMD4A, MAPK10, ST3GAL3, CNTNAP5, CST3, ASB3, CERT1, CACNA1E, SCUBE2, HMGB1, BACH1, PGAP1, SHC3, ABTB2
